Paper: PMC7289903
Source: Rummagene, which extracts columns of genes from supplementary tables. Genes are given as human symbols even where the study used another organism, and not in the table's order.

Column: ganc-11-1.nxml--Gene_Symbol
Caption: Selected confirmed targets of BHLHE40CLUSNAI1SNAI2TWIST1IL-10STAT1FASBIRC5JAG1CCND1MIC1/GDF15PIK3CAPER1PGC-1αRUNX2ALPCTNNB1
Genes (14): JAG1, CCND1, SNAI2, IL10, TWIST1, FAS, STAT1, PIK3CA, RUNX2, CLU, BIRC5, PER1, CTNNB1, SNAI1
